Source: Rummagene, which extracts columns of genes from supplementary tables. Genes are given as human symbols even where the study used another organism, and not in the table's order.

Genes (29): FCGR3A KIR2DL3 CCR7 PRF1 KIR2DL5A KIR3DL3 KIR2DS1 NCR3 KIR3DL1 KIR2DL2 KIR3DS1 CMKLR1 PDCD1 LILRB1 IL2RA KIR2DS4 NCR1 NCR2 KIR2DL5B KIR3DL2 KIR2DS2 KIR2DS5 NCAM1 KIR2DL1 KIR2DL4 KIR2DS3 CXCR1 CX3CR1 KLRC1
Column: fimmu-09-02360.nxml--List_of_some_relevant_NK_surface_marker_genes_targeted_by_specific_miRNAs_regulated_in_CD56dimand_CD56bright
Caption: NK cells as potential regulator of targets genes encoding molecules of our interest (Table **1**)  List of some relevant NK surface marker genes targeted by specific miRNAs regulated in CD56dim and CD56brightGene SymbolCCR7CMKLR1CX3CR1CXCR1FCGR3AGRZBIL2RAKIR2DL1KIR2DL2KIR2DL3KIR2DL4KIR2DL5AKIR2DL5BKIR2DS1KIR2DS2KIR2DS3KIR2DS4KIR2DS5KIR3DL1KIR3DL2KIR3DL3KIR3DP1KIR3DS1KLRC1LILRB1NCAM1NCR1NCR2NCR3PDCD1PRF1

Paper: PMC6196268
